Paper: PMC12711568
Source: Rummagene, which extracts columns of genes from supplementary tables. Genes are given as human symbols even where the study used another organism, and not in the table's order.

Column: 41586_2025_9679_MOESM3_ESM.xlsx-Table_S1_pMMR_somatic_variants-ONCOKB_HUGO_SYMBOL
Genes (244): EMSY INTS6 PTEN PNRC1 BCOR ARID1A CASKIN1 NUP98 FGF14 TSHR SOX9 PIK3C2G PDS5B SF3B2 ADARB2 BCL10 PRKAR1A TGFBR2 RPAP1 PCBP1 SZT2 SYK ETAA1 BICDL1 TAFAZZIN EMID1 TLE4 RAD50 MRE11 AR EIF4G2 OSGIN2 FANCD2 KRAS IRS1 SETDB2 CRBN BRCA1 CTNNB1 HLA-C TOP1 PAX3 HIRA PIK3CD PIK3R1 REV3L PAK5 PRPF8 PDGFB NF1 RANBP2 PIAS4 KMT2A CYP19A1 RNF43 CACNA1D TSC2 FBXW7 STAT4 KDM1B BMPR1A ADGRA2 SLIT2 HLA-B FLCN H4C5 PA2G4 INHBA SMAD3 POLE ERBB4 PRKCB IRF8 NOTCH4 FLT4 RECQL PRDM1 SAMD9L KMT2C MKI67 ZFP36L2 CASR ALK CDH11 INSRR TAF8 EZH2 CXCR4 CIITA CHEK2 KIAA1549 GATA3 NTRK3 MTOR PTPN13 MAFB PITPNM1 PUM1 ZHX3 GRM3 PIK3CA CARM1 SMARCD1 DEK HNF1B ETV5 RPS6KB2 SAMHD1 GABRA6 AMER1 LRP1B RELN PPP2R1A NKX2-1 FOXO1 RASA1 SLIT3 FGFR4 KMT5A REPS1 RICTOR ATIC CDH4 TET2 IRF4 MAST3 AXIN1 ADGRG4 CTR9 PBRM1 CBFA2T3 SERPINB4 BTK APC TENM1 BRCA2 TACSTD2 CDH2 MARCHF9 MEX3A SFRP1 ELF3 SETD2 CREBBP TENT5C RUNX1 DIS3 DOT1L LRP5 COL1A1 CHD4 SMAD4 U2AF2 SP140 FAM193B SETBP1 SMAD2 LATS1 RPL5 HLA-A MSH3 H2BC4 ABL2 IDH1 RXRA TEK PPARG MAST2 MYO5A ARID1B MYCN AGAP2 BCL9 INPP4B MLLT1 ADAMTSL4 TP53 MSI1 BRAF PHLPP1 CCDC106 MKRN2 TERT TBL1XR1 SMARCA4 IRS2 KLF4 TET1 HDAC2 MAN2A2 PMS2 PRKD1 TAF1 BCL3 BCL11B TONSL LARP4B TAF9 FOXO3 KAT6A ROS1 BBC3 TCF7L2 ERCC2 ZNF292 PREX2 VAV1 ARID4B RNASEH2B PGR JAK3 PTPRS H2BC5 PIK3R2 TET3 NT5C2 BABAM1 RTEL1 MEF2D P2RY8 POLD1 ITPKB EPHA5 WHR1 TLE2 MGAM DDR2 MIDEAS RPS15 H3C2 INHA WEE1 FAT1 KMT2D MAP2K1 NCOR2 INA MS4A1 MYH11 ATRX U2AF1L4 B2M ZNRF3 SMARCA2
